Paper: PMC6978517 (part 5 of 6)
Source: Rummagene, which extracts columns of genes from supplementary tables. Genes are given as human symbols even where the study used another organism, and not in the table's order.

Column: 41467_2019_14262_MOESM4_ESM.xls-Down-regulated_genes-Unnamed_3
Caption: while 306 transcripts were significantly downregulated in the same three cell types (FDR < 0.0**1**)  Supplementary Data 1
Genes (2402): AASDHPPT, ABCB10, ABCC2, ABCC4, ABCD1, ABCF1, ABHD17B, ABHD2, ABHD8, ABL1, ABLIM1, ABLIM3, ABR, ABRAXAS1, ABT1, ABTB2, ABTB3, ACAA2, ACOT11, ACOT7, ACOX2, ACSL3, ACTL6A, ACTMAP, ACTR1A, ACTR3, ADAM10, ADAM15, ADAR, ADCK2, ADD1, ADGRB1, ADGRG1, ADGRG6, ADGRL1, ADISSP, ADM, ADM5, ADORA1, ADORA2B, ADPRHL1, ADPRS, ADRM1, ADSL, ADSS2, AFAP1, AFG2A, AGA, AGAP1, AGFG1, AGFG2, AGPAT2, AGPAT3, AGTRAP, AIF1L, AIMP2, AKAP1, AKR1B1, ALDH16A1, ALDH18A1, ALDH1B1, ALDH3B1, ALG1, ALG10, ALMS1, ALPK2, ALPK3, ALYREF, AMBRA1, AMD1, AMH, AMIGO2, AMOT, AMPD3, ANAPC1, ANAPC15, ANGPTL4, ANK1, ANK3, ANKEF1, ANKMY2, ANKRD11, ANKRD2, ANKRD26, ANKRD54, ANO1, ANO6, ANP32A, ANP32B, ANP32E, ANTXR1, ANXA1, ANXA2, ANXA5, ANXA6, ANXA9, AOPEP, AP1AR, AP1B1, AP1S2, AP1S3, AP2S1, AP3S1, AP4S1, AP5M1, AP5S1, APAF1, APBB1, APBB2, APEX1, API5, APIP, APOBEC3F, APPL1, AQP3, ARAP3, ARF3, ARF6, ARFIP1, ARHGAP12, ARHGAP17, ARHGAP18, ARHGAP22, ARHGAP23, ARHGAP26, ARHGAP27, ARHGAP29, ARHGAP32, ARHGAP35, ARHGEF10L, ARHGEF18, ARHGEF19, ARHGEF3, ARID1B, ARID5B, ARL3, ARL4A, ARL6IP1, ARL6IP5, ARL6IP6, ARMC5, ARMC6, ARMC7, ARMC9, ARPC3, ARPC4, ARRB1, ARRDC3, ARSK, ASB9, ASCC1, ASF1A, ASRGL1, ATAD3A, ATF2, ATG9A, ATOX1, ATP11A, ATP1A1, ATP1A3, ATP1B1, ATP6V0D1, ATP6V0E1, ATP6V0E2, ATP6V1D, ATP6V1E2, ATP8B2, ATP8B3, ATPAF1, ATPSCKMT, ATXN10, AUNIP, AURKAIP1, AXIN2, AXL, B3GALT6, B3GLCT, B3GNT2, B3GNT5, B4GALT1, B4GALT5, BABAM2, BAD, BAG1, BAG2, BAIAP2, BANF1, BBIP1, BBS9, BCAP31, BCAR1, BCAS4, BCL11B, BCL2L11, BCL9, BCL9L, BCLAF1, BCOR, BCR, BDH2, BDNF, BEND6, BFSP1, BICD2, BICRAL, BIN1, BIRC5, BLID, BLMH, BMI1, BMP1, BMP4, BMP7, BMPR1A, BMS1, BNIP3, BNIP3L, BOK, BPNT1, BPTF, BRAT1, BRCA1, BRCA2, BRD3, BRD3OS, BRD4, BRMS1, BROX, BRSK2, BSG, BZW2, C11orf24, C12orf43, C14orf132, C17orf107, C18orf54, C19orf25, C19orf47, C1QTNF1, C1R, C1orf198, C1orf226, C21orf58, C2CD3, C2CD5, C2orf15, C2orf81, C4orf46, C5AR1, C6orf132, C6orf52, C8orf58, C9orf43, CA12, CABIN1, CABLES1, CALB2, CALD1, CALHM2, CALHM3, CALM3, CAMK2G, CAMKK1, CANX, CAPN1, CAPN5, CAPN6, CAPRIN1, CAPS2, CAPZB, CARHSP1, CARM1, CASP6, CAVIN1, CAVIN3, CBFA2T3, CBLB, CBX1, CBX2, CBX3, CBX5, CBX6, CCAR1, CCDC138, CCDC157, CCDC18, CCDC34, CCDC47, CCDC50, CCDC69, CCDC77, CCDC82, CCDC85C, CCDC86, CCDC91, CCNB1, CCNB2, CCNB3, CCND3, CCNJL, CCNYL1, CCSER2, CCT2, CD101, CD109, CD226, CD276, CD2AP, CD320, CD44, CD81, CDC25B, CDC27, CDC34, CDC42EP1, CDC42EP2, CDC42EP4, CDC42SE2, CDC5L, CDCA7L, CDH1, CDH3, CDIPT, CDK2AP1, CDK2AP2, CDK4, CDK5, CDK7, CDK8, CDK9, CDKAL1, CDKN1C, CDR2L, CDS1, CEL, CEMIP2, CENPB, CENPF, CENPM, CENPO, CENPP, CENPW, CEP112, CEP128, CEP135, CEP162, CEP170, CEP350, CEP41, CEP55, CEP63, CEP68, CEP78, CERK, CETN2, CFAP20, CFAP36, CFAP44, CFAP68, CFAP70, CFL1, CFL2, CGN, CHAF1B, CHCHD2, CHD4, CHD9, CHDH, CHEK1, CHKA, CHLSN, CHMP1A, CHMP3, CHMP4B, CHMP6, CHRNA5, CHST14, CHST3, CHST7, CHSY1, CIB2, CILK1, CIMIP2C, CISD2, CISH, CITED4, CLCN3, CLCN4, CLDN3, CLDN4, CLGN, CLINT1, CLOCK, CLP1, CLPTM1, CLSTN1, CLTA, CLU, CLUH, CMTM3, CMTM6, CNBP, CNNM3, CNOT10, CNOT12, CNOT4, CNOT7, CNP, CNPY3, CNTNAP2, CNTRL, COA8, COG4, COL12A1, COL18A1, COL27A1, COL4A4, COL4A6, COL6A1, COL9A3, COMMD1, COMMD5, COMMD9, COMTD1, COPRS, COPS2, COPS4, COPS8, COQ2, COQ7, COQ8B, CORO1A, COTL1, COX15, CPE, CPEB4, CPNE2, CPS1, CPSF3, CPT1A, CPT2, CPTP, CPVL, CRABP2, CRACR2A, CREB1, CREBBP, CREM, CRIM1, CRIP2, CRISPLD2, CRLF1, CRYBG3, CSK, CSNK1G2, CSNK1G3, CSPP1, CSRP1, CSTB, CSTF2, CSTPP1, CTBP2, CTCF, CTDNEP1, CTDP1, CTDSP2, CTDSPL, CTHRC1, CTNNAL1, CTNNBL1, CTR9, CTSB, CTSD, CTSH, CTSL, CTSV, CTSZ, CTXN1, CUEDC1, CUL1, CUL3, CUL4B, CUTC, CUX1, CWC27, CXADR, CXXC5, CYB561, CYB561A3, CYP24A1, CYREN, CYSRT1, D2HGDH, DAB2IP, DAG1, DAGLA, DAP, DARS2, DBI, DBN1, DCAF12, DCLRE1A, DCLRE1B, DCPS, DCTN3, DCTN4, DCTPP1, DCUN1D3, DCXR, DDA1, DDAH2, DDIAS, DDIT4, DDN, DDR1, DDX1, DDX23, DDX24, DDX39A, DDX3X, DDX46, DDX49, DDX6, DEK, DENND2B, DENND4C, DENND5B, DENR, DEPDC1B, DGAT2, DGCR2, DGCR6L, DGKG, DGKZ, DHCR24, DHFR, DHFR2, DHX15, DHX16, DHX32, DHX40, DHX8, DHX9, DIRAS1, DIXDC1, DLG3, DLG4, DLG5, DLGAP4, DLX4, DMPK, DMRT1, DNAAF11, DNAAF3, DNAAF5, DNAJA1, DNAJB12, DNAJB2, DNAJB6, DNAJC1, DNAJC11, DNAJC13, DNAJC15, DNAJC18, DNAJC22, DNAJC5, DNAJC8, DNAJC9, DNAL1, DNAL4, DNER, DNMBP, DNTTIP1, DOK3, DOP1A, DPCD, DPF1, DPY19L1, DPYSL2, DPYSL5, DR1, DRAXIN, DRC9, DST, DSTN, DTWD2, DTX2, DTX4, DUSP12, DUSP19, DUSP4, DUSP9, DYM, DYNC1H1, DYNC2I2, DYNLL2, DYRK3, DZANK1, E2F2, EBAG9, EBNA1BP2, ECD, ECE1, ECHDC1, ECHDC3, ECHS1, EEF1A2, EEF1AKMT2, EEIG1, EEIG2, EEPD1, EFCAB11, EFCC1, EFNA4, EFNB2, EGLN1, EGLN3, EHD1, EHD4, EHMT2, EID2B, EIF2AK1, EIF2AK2, EIF3B, EIF4E3, EIF4EBP2, EIF4G1, EIF4H, EIF5A, EIF5AL1, EIF6, ELAC1, ELAC2, ELF1, ELF3, ELFN1, ELOA, ELOF1, ELOVL6, ELP3, ELP6, EMC10, EMC6, EMP2, EMP3, ENAH, ENC1, ENHO, ENKD1, ENO1, ENO3, ENTPD7, ENY2, EPB41L4A, EPB41L4B, EPC2, EPCAM, EPHB2, EPHB3, EPHB4, EPHB6, EPN1, EPN3, EPOP, EPS8, ERBB2, ERC1, ERF, ERH, ERI1, ERI3, ERP29, ESS2, ETF1, ETS2, ETV1, ETV4, ETV5, ETV6, EVA1C, EXOSC10, EXTL3, FAABTP, FAAP24, FADD, FAM107B, FAM13B, FAM161A, FAM167A, FAM171A2, FAM174C, FAM204A, FAM220A, FAM222A, FAM222B, FAM227A, FAM229B, FAM241A, FAM241B, FAM43A, FANCE, FANK1, FARP1, FARS2, FARSA, FASN, FBLIM1, FBXL14, FBXL18, FBXL19, FBXO11, FBXO2, FBXO25, FBXO33, FCF1, FCHO1, FDX1, FEM1A, FEN1, FER, FES, FGF19, FGGY, FH, FHL3, FHOD1, FIG4, FJX1, FKBP1A, FKBP1C, FKBP5, FKBP7, FKBPL, FKRP, FLOT1, FLVCR2, FMNL1, FN1, FNBP1L, FNDC10, FNDC3B, FNTB, FOCAD, FOLR1, FOSL2, FOXA3, FOXD4, FOXM1, FOXN3, FOXO6, FOXP4, FOXRED2, FRAT2, FRK, FRMD3, FRMD5, FSAF1, FSCN1, FSD1, FSD1L, FTH1, FUCA2, FURIN, FYN, FZD1, FZD2, FZD3, FZD5, G6PC3, G6PD, GABRD, GADD45GIP1, GALK2, GALM, GALNT1, GALNT10, GALNT7, GAMT, GAS2L1, GATA2, GATA3, GATB, GDAP1, GDAP2, GEMIN5, GEMIN6, GEMIN7, GET3, GFOD2, GFUS, GGACT, GGH, GINS2, GINS3, GINS4, GIPC1, GLB1L, GLB1L2, GLCE, GLDC, GLG1, GLI1, GLI2, GLRX, GLRX5, GLS, GMPR2, GNA11, GNA12, GNA13, GNAI2, GNAI3, GNB1, GNE, GNG5, GNG5B, GNL3L, GNPAT, GOLM1, GOLM2, GOLPH3L, GON7, GOT2, GPER1, GPI, GPR157, GPR161, GPR52, GPR87, GPRASP1, GPRASP3, GPRIN1, GPRIN2, GPS1, GPT2, GPX8, GRAMD1B, GRB10, GRHL3, GRIK4, GRSF1, GRWD1, GSN, GSR, GSTCD, GSTP1, GTF2A1, GTF2F1, GTF2F2, GTF3A, GTF3C4, GTSF1, GULP1, H1-4, H2AX, H2AZ1, H2AZ2, H3-3B, HACD1, HACD2, HADH, HADHA, HASPIN, HAUS3, HAUS8, HCN4, HDAC11, HDAC2, HDDC3, HDGF, HEG1, HELLS, HELZ, HES1, HES6, HEXIM2, HIBCH, HIF1A, HIRA, HIRIP3, HIVEP3, HKDC1, HMGB1, HMGB3, HMMR, HNRNPA0, HNRNPA2B1, HNRNPF, HNRNPK, HNRNPLL, HNRNPM, HNRNPR, HNRNPU, HOXA10, HOXA11, HOXA2, HOXA3, HOXA7, HOXC10, HOXC9, HPCAL1, HPS3, HR, HRAS, HS6ST1, HSBP1, HSD17B10, HSD17B11, HSDL2, HSP90AB1, HSPA13, HSPA2, HSPA9, HSPB8, HSPBP1, HSPH1, HTATIP2, HTR7, HYCC1, HYLS1, IBA57, ICMT, IDE, IDH1, IER3, IER5, IFI27, IFI6, IFIT1, IFIT5, IFNAR1, IFT22, IFT25, IFT38, IFT46, IFT52, IFT54, IFT56, IFT80, IFT81, IFT88, IFTAP, IGBP1, IGFBP2, IGFL2, IGSF3, IGSF9, IKBIP, IL17RD, IL1RAPL1, IL22RA1, IL6R, ILF2, ILRUN, IMP3, IMPACT, IMPDH1, INAFM2, INIP, INPP4B, INSIG2, IP6K1, IPO5, IQCE, IQCK, IQGAP2, IRAK2, IREB2, IRF2BPL, IRS1, ISG15, ISG20L2, ITGB1BP2, ITGB5, ITGB8, ITM2C, ITPK1, ITPR1, ITPRID2, ITPRIP, ITPRIPL2, JADE2, JAGN1, JMJD8, JOSD2, JPT1, JUP, KANK2, KAT5, KATNAL1, KATNB1, KBTBD4, KCNAB3, KCNH3, KCNK5, KCNMB4, KCTD11, KCTD14, KCTD3, KDM1A, KDM2A, KDM4D, KEAP1, KHDRBS3, KHSRP, KIAA0319, KIAA0586, KIAA0930, KIAA1549, KIAA1671, KIAA2013, KIDINS220, KIF18A, KIF1B, KIF21A, KIF21B, KIF3A, KIF3B, KIF3C, KIF4B, KIFBP, KIFC3, KISS1R, KLF2, KLHDC3, KLHDC8B, KLHL18, KLHL25, KLHL5, KLK6, KLK7, KLRC2, KRT18, KRT7, KRT8, KRT80, KTN1, L3MBTL3, LAD1, LAG3, LAMA2, LAMA3, LAMP2, LAMTOR1, LAP3, LARP4B, LASP1, LCLAT1, LCMT2, LCN2, LCOR, LDAH, LDHA, LDLRAD3, LEO1, LEPROT, LETM2, LFNG, LGALS1, LGALS3, LGALS3BP, LGALS9, LGI3, LHX2, LIAT1, LIMD2, LIMK1, LIMK2, LIMS1, LIN54, LINGO1, LIPA, LIPH, LMBR1, LMNA, LMNB1, LMNB2, LNPK, LONP1, LONRF2, LOXL2, LOXL3, LPAR3, LPCAT2, LPGAT1, LRFN1, LRP1, LRP1B, LRP3, LRR1, LRRC20, LRRC27, LRRC42, LRRC45, LRRC49, LRRC58, LRRC59, LRRC61, LRRCC1, LRRN2, LSM3, LSM4, LSM5, LSR, LTBP1, LTBP2, LTBP3, LTBR, LY6E, LY6G5C, LYN, LYRM4, LZTFL1, MACF1, MACO1, MACROH2A2, MAD1L1, MAD2L2, MAEA, MAF1, MAGI1, MAGOH, MAGOHB, MALT1, MAMDC2, MAML2, MAN1A1, MANSC4, MAP1A, MAP2, MAP2K4, MAP3K12, MAP3K3, MAP4K3, MAP7D1, MAPK1, MAPK13, MAPK7, MAPK8, MAPKAPK3, MAPRE2, MAPRE3, MARCKS, MARCKSL1, MARVELD1, MARVELD3, MAZ, MB21D2, MBD2, MBNL1, MBNL2, MBNL3, MBOAT7, MBTPS2, MCAT, MCFD2, MCM2, MCM3, MCM5, MCM7, MCMBP, MCRS1, MDC1, MDH1B, MEA1, MED16, MED20, MED6, MEGF8, MELK, MESD, MEST, METTL13, METTL15, METTL16, METTL9, MEX3A, MEX3B, MEX3C, MEX3D, MFAP2, MFGE8, MFHAS1, MGAT2, MGAT5, MGAT5B, MGME1, MGST2, MGST3, MICU1, MID1, MINDY2, MINDY3, MINPP1, MIPEP, MISP, MIX23, MKNK2, MKRN1, MKX, MLEC, MLLT1, MLLT10, MLLT3, MMACHC, MMP15, MMS19, MND1, MOB1A, MOB3A, MOB3B, MOCS1, MOCS3, MORC2, MORN2, MOSPD3, MPDU1, MPHOSPH10, MPHOSPH6, MPP7, MPST, MPZL1, MPZL2, MRC2, MRFAP1, MRFAP1L1, MRM2, MRPL1, MRPL10, MRPL11, MRPL12, MRPL13, MRPL15, MRPL21, MRPL24, MRPL3, MRPL32, MRPL36, MRPL37, MRPL40, MRPL44, MRPL45, MRPL51, MRPL54, MRPL57, MRPL58, MRPS18A, MRPS2, MRPS26, MRPS34, MRPS35, MRTO4, MS4A15, MSANTD3, MSH2, MSH3, MSI2, MSLN, MSRA, MSRB1, MSX2, MT1E, MT1F, MT1X, MTBP, MTDH, MTHFD1, MTHFR, MTMR2, MTNAP1, MTSS2, MTUS1, MUL1, MUTYH, MYBL1, MYBL2, MYCBP, MYCBP2, MYDGF, MYEOV, MYH15, MYLIP, MYO10, MYO18A, MYO1B, MYO5B, MYO5C, MYOM3, MYORG, NABP2, NACC1, NACC2, NARF, NARS2, NASP, NAT10, NAV1, NCAPD2, NCAPH, NCK2, NCKIPSD, NCLN, NCOA4, NCOA5, NCOR2, NDRG4, NDUFV3, NEBL, NECAP2, NECTIN1, NECTIN3, NEDD1, NEDD4L, NEK2, NEK4, NEO1, NES, NETO2, NFE2, NFIL3, NFIX, NFXL1, NFYB, NGFR, NHERF1, NHP2, NHSL1, NIBAN2, NKAIN1, NLN, NME1, NME7, NMU, NOC2L, NOC4L, NOL11, NOL4L, NOL7, NONO, NOS1AP, NOTUM, NPAT, NPC2, NPM1, NPTN, NPTXR, NPW, NR2F1, NR2F6, NR3C1, NRBP1, NREP, NRF1, NRGN, NRIP1, NRM, NSD1, NSL1, NSMCE2, NSUN3, NT5DC1, NTF4, NTHL1, NUAK1, NUBP2, NUBPL, NUCKS1, NUCLEOLIN, NUDCD1, NUDCD3, NUDT1, NUDT15, NUDT21, NUP188, NUP210, NUP62, NUP93, NXN, NXPH4, NXT2, OAS1, OAS3, OAT, OAZ1, OAZ2, ODC1, OGFOD3, OGFR, OGFRL1, OLA1, OR51I1, ORAI2, ORC1, ORC3, OSBPL11, OSBPL1A, OSCP1, OXTR, P2RX7, P2RY2, P3H1, P3H4, P4HA2, PACS1, PACSIN2, PADI3, PAFAH1B2, PAGR1, PAIP2, PAK4, PALM3, PAM, PANK2, PANX1, PARD3, PARP1, PARPBP, PARVA, PATZ1, PAX2, PBX1, PC, PCBD2, PCCA, PCDH1, PCDH19, PCDHAC2, PCLAF, PCM1, PCMT1, PCTP, PCYOX1, PCYT1A, PDCL, PDE4B, PDE9A, PDGFC, PDGFRL, PDIA6, PDK2, PDLIM1, PDLIM2, PDRG1, PDS5B, PDSS2, PDZD8, PEAK1, PEBP1, PEDS1, PELI2, PEPD, PERP, PES1, PEX13, PEX3, PFDN1, PFKFB3, PFKFB4, PFN1, PGAM1, PGAP4, PGAP6, PGD, PGF, PGK1, PGLS, PGM1, PGM2L1, PGRMC1, PHACTR2, PHACTR4, PHAX, PHC2, PHETA1, PHF12, PHF19, PHF5A, PHKB, PHLDB1, PHLDB2, PHRF1, PHTF2, PHYHIP, PI4K2B, PIERCE1, PIGK, PIGQ, PIH1D1, PIK3C2B, PIK3R1, PIMREG, PIN4, PIR, PKIB, PKIG, PKM, PKN1, PLA2G4A, PLAGL2, PLCB1, PLEKHA2, PLEKHB1, PLEKHM3, PLEKHO2, PLK1, PLLP, PLOD1, PLOD2, PLPBP, PLPP2, PLRG1, PLS1, PLS3, PLSCR1, PLXNA1, PLXNB1, PMEPA1, PNMA1, POFUT1, POFUT4, POGLUT1, POGLUT3, POLA1, POLDIP2, POLE3, POLI, POLN, POLR1E, POLR2E, POLR2F, POLR2J, POLR2L, POLR3B, POLR3H, POMGNT2, POMK, POMT2, POP7, POR, POU2F1, PPDPF, PPFIBP1, PPFIBP2, PPIF, PPIH, PPIL1, PPIL4, PPM1G, PPME1, PPP1CA, PPP1CB, PPP1R14B, PPP1R18, PPP1R1B, PPP1R8, PPP1R9B, PPP2R3A, PPP3CA, PPP5C, PPT1, PRAG1, PRCC, PRDM11, PRDX1, PRDX6, PRELID1, PRELID2, PREP, PRIM1, PRIM2, PRKACB, PRKAR1A, PRKAR1B, PRKAR2A, PRKAR2B, PRKCD, PRKCH, PRKCQ, PRMT2, PRMT2IP, PRMT6, PROSER1, PRPF18, PRPF19, PRPF31, PRPF40A, PRPS1, PRPS2, PRR11, PRR22, PRR5, PRRC2C, PRRT1, PRRX2, PRSS22, PRSS23, PRTN3, PRUNE1, PRXL2A, PRXL2B, PSENEN, PSKH1, PSMA7, PSMB2, PSMB6, PSMC2, PSMC3, PSMD1, PSMD12, PSMD13, PSMD14, PSMD6, PSMF1, PSMG1, PTBP1, PTBP3, PTER, PTGES, PTGES2, PTGFRN, PTK2B, PTMA, PTMS, PTP4A2, PTPA, PTPN1, PTPN12, PTTG1IP, PUDP, PUF60, PWWP2B, PXDN, PXN, PYGB, QRICH2, QSER1, R3HCC1, RAB17, RAB20, RAB2A, RAB31, RAB36, RAB38, RAB3D, RAB5C, RAB7A, RAC1, RAC3, RAD23B, RAD51B, RAD51C, RAD51D, RAET1E, RAI1, RALA, RALY, RAMP1, RANBP1, RANBP2, RAP1GAP, RAP2A, RAPGEF1, RAPGEFL1, RARS1, RASGRP2, RASSF2, RASSF3, RAVER1, RBBP4, RBBP8, RBBP8NL, RBBP9, RBM15, RBM15B, RBM27, RBM42, RBM45, RBP1, RC3H1, RC3H2, RCAN3, RCBTB2, RCC1, RCC2, RCN1, RCOR2, RDX, REEP4, REEP5, REPIN1, REPS1, RERE, REST, RFC2, RFFL, RFT1, RGS3, RHOA, RHOB, RHOBTB2, RHOBTB3, RHOD, RHOG, RHOU, RHOV, RIDA, RILPL2, RIOK2, RITA1, RMI1, RMI2, RNASEH2B, RNF130, RNF141, RNF145, RNF146, RNF167, RNF170, RNF187, RNF20, RNF223, RNF224, RNF24, RNF25, RNF26, RNF4, RNF40, RNFT2, RNPEP, ROCK1, ROCK2, ROR2, RPAP3, RPF1, RPGR, RPGRIP1L, RPN1, RPN2, RPP25, RPP30, RPS19BP1, RPS6KA2, RPTOR, RPUSD1, RPUSD2, RRAGA, RRS1, RTBDN, RTF2, RTKN2, RTL6, RTN3, RTN4RL2, RTTN, RUNDC1, RUVBL1, RUVBL2, RWDD2B, RXRA, RXYLT1, S100A10, S100A14, S100A3, S100A4, SAAL1, SAC3D1, SACK1D, SACK1F, SAE1, SAMD1, SAMD11, SAMD13, SAMD15, SAMD9, SAMHD1, SAMTOR, SAP30L, SAPCD2, SARAF, SASH1, SBK1, SCAMP2, SCAMP5, SCAND1, SCARB1, SCD, SCD5, SCG2, SCLT1, SCPEP1, SCRN3, SDC1, SDCBP, SDCCAG8, SEC11A, SEC62, SEC63, SELL, SEMA3C, SEMA4C, SEPHS2, SEPTIN10, SEPTIN6, SEPTIN7, SEPTIN9, SERINC2, SERINC5, SERPINA5, SERPINF2, SESTD1, SET, SETD1A, SETD2, SETMAR, SF3A3, SF3B4, SFR1, SFT2D2, SFT2D3, SFXN5, SGCB, SGMS1, SGO1, SGPL1, SGTA, SH2B3, SH2D4A, SH3BGRL2, SH3BP4, SH3GL1, SH3KBP1, SH3PXD2A, SH3PXD2B, SH3RF1, SH3RF2, SH3TC1, SHB, SHC1, SHCBP1, SHISA5, SHMT1, SHOC2, SHQ1, SHROOM1, SHROOM2, SHTN1, SIAH1, SIN3A, SIPA1L3, SIVA1, SIX5, SKA2, SKA3, SKAP2, SKIDA1, SKIL, SKP2, SLC10A4, SLC16A1, SLC16A3, SLC19A1, SLC1A3, SLC1A5, SLC24A1, SLC25A1, SLC25A23, SLC25A24, SLC25A25, SLC25A46, SLC25A5, SLC27A1, SLC29A1, SLC29A3, SLC2A1, SLC2A4RG, SLC30A1, SLC30A6, SLC30A9, SLC35A2, SLC35B1, SLC35F2, SLC35F6, SLC36A1, SLC38A5, SLC38A9, SLC39A14, SLC39A3, SLC39A6, SLC39A8, SLC44A1, SLC44A2, SLC49A4, SLC4A2, SLC52A3, SLC5A1, SLC60A2, SLC61A1, SLC66A2, SLC6A16, SLC6A8, SLC7A8, SLC9A1, SLC9A2, SLC9A5, SLTM, SLX4IP, SMAD2, SMAD6, SMAD7, SMARCA5, SMARCAL1, SMARCB1, SMARCC1, SMARCD1, SMARCE1, SMC1A, SMC2, SMG7, SMIM15, SMO, SMOX, SMPD4, SMPDL3B, SMS, SNAPC2, SNCG, SNRPA, SNRPB, SNRPB2, SNRPC, SNRPD1, SNRPD3, SNRPF, SNTB1, SNTB2, SNX10, SNX12, SNX17, SNX18, SOAT1, SOCS1, SOCS5, SOCS6, SORBS3, SOWAHC, SOWAHD, SOX13, SOX4, SOX9, SP110, SP3, SPA17, SPARC, SPATA20, SPATS2, SPATS2L, SPDL1, SPECC1, SPEN, SPHK2, SPIN1, SPINT1, SPNS3, SPOCK2, SPOP, SPRED2, SRBD1, SRD5A3, SRFBP1, SRGAP1, SRGAP2, SRMS, SRPX, SRPX2, SRSF8, SSBP3, SSC4D, SSH2, SSNA1, SSR2, SSRP1, SSTR5, SSX2IP, ST14, ST3GAL2, ST6GAL1, ST6GALNAC5, STAG1, STAM, STARD3NL, STEEP1, STIM1, STING1, STK24, STK32C, STK33, STK36, STMN1, STMP1, STN1, STRA6, STRBP, STS, STT3A, STX3, STXBP4, STXBP5, SUB1, SUFU, SULT1C2, SUMF1, SUMO1, SUMO2, SUMO3, SUN2, SUPT4H1, SUSD1, SUSD2, SUV39H2, SWAP70, SYAP1, SYBU, SYDE1, SYNCRIP, SYNE3, SYNE4, SYNGAP1, SYNJ2, SYS1, SYT1, SYT12, SYT7, SYTL2, SYTL3, TAB2, TACC3, TADA3, TAF9B, TAGLN2, TANC2, TANK, TAOK1, TARS1, TAS2R3, TAS2R30, TASP1, TBC1D19, TBC1D22A, TBC1D24, TBC1D7, TBC1D9, TBCD, TBL1X, TBL1XR1, TBPL1, TCEA1, TCEA3, TCF12, TCF3, TCF7L1, TCN1, TCN2, TCTN1, TCTN2, TCTN3, TDP2, TEAD1, TECR, TENT4B, TES, TESC, TET1, TET3, TEX261, TEX264, TEX9, TFDP1, TFDP2, TFR2, TGFB3, TGFBR1, TGFBR2, THADA, THAP10, THAP11, THBS1, THEM6, THOC5, THOC7, THOP1, THRA, THUMPD1, TIGD2, TIGD5, TIMELESS, TIMM10, TIMM13, TIMM17A, TIMP2, TIRAP, TK1, TLN2, TLR6, TM2D2, TMC8, TMCC1, TMCO1, TMCO4, TMED1, TMED10, TMED3, TMED7, TMEM109, TMEM11, TMEM121B, TMEM125, TMEM127, TMEM131L, TMEM139, TMEM14A, TMEM158, TMEM184A, TMEM216, TMEM221, TMEM25, TMEM39B, TMEM45A, TMEM63C, TMEM67, TMEM9, TMEM92, TMEM98, TMOD2, TMOD3, TMPO, TMSB15A, TMSB4X, TMT1A, TMT1B, TMUB1, TNFRSF19, TNFRSF21, TNFSF12, TNFSF9, TNIK, TNKS, TNRC18, TNRC6A, TNS2, TNS3, TNS4, TOM1L2, TOMM22, TOMM40, TONSL, TOPBP1, TOR2A, TOX2, TP53, TP53RK, TPBG, TPGS2, TPI1, TPM3, TPRG1L, TRAF7, TRAM2, TRDMT1, TRERF1, TREX2, TRIM16, TRIM24, TRIM28, TRIM6, TRIM62, TRIM66, TRIML2, TRIP11, TRIP6, TRMT112, TRMT1L, TRUB1, TSC22D3, TSC22D4, TSEN15, TSKU, TSN, TSPAN1, TSPAN14, TSPAN15, TSPAN3, TSPAN6, TSPO, TSR2, TSSC4, TTC1, TTC39C, TTC5, TTC7A, TTC8, TTF1, TTLL5, TTYH3, TUBA1A, TUBA1B, TUBA1C, TUBA4A, TUBB, TUBB4A, TWF2, TWIST1, TWSG1, TXNL1, TXNL4A, TXNRD2, U2AF2, UAP1L1, UBE2D2, UBE2E1, UBE2E3, UBE2F, UBE2H, UBE2J1, UBE2L3, UBE3D, UBE4B, UBFD1, UBL4A, UBL5, UBL7, UBP1, UBR3, UBTD1, UBTD2, UBXN2B, UCHL5, UCN2, UFSP2, UGP2, UHRF1, ULK4, UMPS, UNC119B, UNC13D, UPK3B, UPRT, UQCC3, URM1, UROD, USB1, USH1G, USP22, USP39, USP5, USP54, USP6NL, UST, UTP14C, UTP25, VAC14, VANGL1, VANGL2, VARS1, VARS2, VASH2, VASN, VASP, VAV1, VCF1, VDR, VEZF1, VIM, VIPR1, VIRMA, VKORC1, VOPP1, VPS18, VPS35, VTA1, VTI1B, VWA1, VWA7, WARS1, WASF1, WASHC5, WDFY1, WDFY3, WDR18, WDR25, WDR31, WDR54, WDR82, WIZ, WNK1, WNK4, WNT16, WNT3, WRAP53, WWC1, WWOX, WWP2, WWTR1, XK, XKR8, XRCC5, XRCC6, XRN2, XTBD1, XXYLT1, XYLB, YAE1, YARS2, YDJC, YEATS4, YES1, YJU2, YKT6, YTHDF1, YTHDF2, YWHAH, YWHAZ, ZBED1, ZBTB24, ZBTB38, ZBTB45, ZBTB47, ZC3HC1, ZCCHC12, ZCCHC24, ZDHHC12, ZDHHC3, ZFHX3, ZFP36L1, ZG16B, ZGLP1, ZHX1, ZHX3, ZKSCAN2, ZKSCAN5, ZMIZ1, ZMPSTE24, ZMYND8, ZNF107, ZNF124, ZNF146, ZNF19, ZNF205, ZNF213, ZNF22, ZNF235, ZNF24, ZNF286A, ZNF292, ZNF346, ZNF358, ZNF362, ZNF385A, ZNF395, ZNF398, ZNF41, ZNF416, ZNF417, ZNF460, ZNF462, ZNF48, ZNF484, ZNF488, ZNF511, ZNF544, ZNF551, ZNF562, ZNF580, ZNF586, ZNF587B, ZNF608, ZNF609, ZNF622, ZNF629, ZNF653, ZNF664, ZNF689, ZNF695, ZNF70, ZNF704, ZNF714, ZNF724, ZNF74, ZNF777, ZNF780A, ZNF782, ZNF787, ZNF792, ZNF81, ZNF92, ZNG1A, ZNRF1, ZNRF3, ZSCAN2, ZSCAN21, ZSCAN5A, ZW10, ZWINT

Column: 41467_2019_14262_MOESM4_ESM.xls-Down-regulated_genes-Unnamed_8
Caption: while 306 transcripts were significantly downregulated in the same three cell types (FDR < 0.0**1**)  Supplementary Data 1
Genes (752): ABCC5, ABLIM1, ACAA1, ACP2, ACTR2, ACTR3, ADAM10, ADAMTS15, ADCY1, ADD3, ADI1, ADRM1, AFAP1L2, AGFG2, AGPAT2, AGPAT3, AGPS, AHCYL2, AHR, AIMP2, AKAP1, AKAP9, AKT1S1, ALDH16A1, ALDH3A1, ALDH3B1, ALDH4A1, ALG8, ALKBH3, ALPP, ANKEF1, ANKMY2, ANP32A, ANXA1, ANXA11, ANXA4, AP1S3, AP5Z1, ARFGEF1, ARHGAP1, ARHGAP18, ARHGEF12, ARHGEF37, ARPC1B, ARPC3, ARSD, ASB9, ASCC3, ASNSD1, ATL3, ATP11A, ATP2A3, ATP2B4, ATP5F1E, ATP5MC3, ATP5MG, ATP6V0E1, ATP6V0E2, ATPSCKMT, ATRX, ATXN7L3, BACE1, BAD, BAG1, BAZ1B, BAZ2B, BCKDHB, BCL11B, BCL9, BLOC1S2, BLTP2, BMP7, BMPR2, BRAT1, BRCA1, BRCC3, BRSK2, BTNL9, C1orf122, C1orf226, C2CD3, CACHD1, CACNB3, CAMK2G, CAPN1, CARD6, CARMIL1, CASK, CASKIN2, CASP10, CASP2, CASP6, CCDC186, CCDC47, CCDC82, CCDC90B, CCDC93, CCNE1, CCNYL1, CD164, CD2AP, CD74, CDC42BPG, CDC73, CDH1, CDIN1, CDK14, CDK5, CDKN1A, CDYL2, CFAP44, CFAP68, CFI, CFL1, CGN, CHCHD5, CHD3, CHD9, CHEK1, CHLSN, CHPF, CHPF2, CHRNA10, CHRNA5, CHST12, CKMT1B, CLASP1, CLDN1, CLEC2B, CLN6, CLTB, CMBL, CNNM1, CNP, CNTNAP3, COBLL1, COMMD9, CORO1B, COXFA4, CPA4, CPSF7, CPVL, CRACDL, CREB3, CROT, CRYBG3, CTNND1, CTSD, CWC15, CWF19L2, CYB561A3, CYB5D1, CYP2S1, CYP4V2, CYSRT1, DAB2IP, DBI, DBNL, DCTN1, DDT, DDX18, DDX31, DDX49, DDX6, DECR1, DEK, DGKA, DHCR24, DHX40, DHX9, DNAAF5, DNAJB6, DNAJC5, DNER, DOCK3, DOCK5, DOK3, DOP1A, DPP3, DPY19L1, DPYSL2, DSP, DTWD2, DUSP14, DYNC2H1, DYNC2I2, DYNLL2, ECE1, ECHS1, EEF1A2, EEIG1, EGFL7, EHD3, EHMT1, EI24, EIF2AK1, EIF3J, ELF3, ELF4, ELOA, EMC10, EMP1, EPB41L1, EPB41L4A, EPC2, EPHA4, EPHB6, EPS8L2, ETV7, EVPL, EXOC6B, F2R, F2RL1, FADD, FAH, FAM111B, FAM13B, FAM171B, FAM50B, FAM89B, FASTK, FBXO28, FDX1, FERMT1, FIS1, FNBP1L, FOXA1, FOXC1, FRK, FRMD4B, FRMD8, FZD1, G6PC3, GAD1, GALNT12, GALNT18, GALNT7, GANC, GBA1, GCC2, GFM1, GJB5, GLT8D2, GLUL, GMPR, GNE, GORASP2, GPR137, GPR39, GPRC5B, GPRC5C, GRIP1, GSTCD, GTF2A1, GTF3A, GTF3C6, H1-2, H2AC6, H2AX, H2BC12, H2BC5, H2BC9, HAT1, HDAC1, HELZ, HIGD1A, HINT2, HLA-DMA, HLA-DRA, HM13, HMBS, HOXA1, HOXA2, HOXA7, HOXB3, HOXB4, HOXD10, HOXD13, HOXD9, HRAS, HS6ST1, HSD17B12, IDE, IDH1, IFI16, IFIH1, IFIT2, IFIT3, IFITM2, IFT22, IFT46, IGFBP3, IGFBP6, IL36R, INA, INTS1, INTS4, INTS5, IQCE, IRAK4, IRF1, IRX3, ITGA6, ITM2C, ITPK1, JPH3, JPT1, JUP, KCNK1, KCTD21, KDM4C, KDM6A, KIAA1217, KLF3, KLF4, KLHL7, KMT2A, KMT2C, KRCC1, KRT15, KRT18, KRT19, KRT6A, KRT8, KTN1, L3MBTL2, L3MBTL3, LAMA5, LAPTM4A, LASP1, LBH, LCMT2, LDAH, LGALS3BP, LGR6, LIPA, LMBR1, LMBRD1, LMBRD2, LNPEP, LNPK, LRBA, LRRFIP1, LY6D, MAD1L1, MAGI1, MAP4K4, MAPK11, MAPRE2, MARCHF7, MARVELD2, MB21D2, MBNL3, MBOAT7, MCCC1, MCM6, MCU, MEA1, MECOM, MED17, MEGF8, MEIS2, METTL8, METTL9, MFSD1, MFSD6, MISP, MMP17, MPDU1, MRM2, MRPL21, MSH3, MST1R, MTHFD1, MUC1, MVP, MXRA5, MYH14, MYLIP, MYO1B, MYO5C, MYOF, NAB1, NACC2, NAPA, NAPEPLD, NBEAL1, NCEH1, NCOR2, NDFIP2, NDUFAF8, NDUFC2, NECTIN1, NEFL, NEMP2, NETO2, NFE2L1, NFE2L2, NFRKB, NFU1, NIFK, NMI, NOTCH1, NPAS1, NPAT, NR2F1, NR3C1, NRG4, NRSN2, NT5C3A, NUP160, NVL, OAS1, OAS2, ORC4, ORMDL1, OSBPL11, OSBPL7, OTUB1, OTULINL, OXCT1, PAFAH1B2, PALS1, PANX1, PAPSS2, PARP4, PARP9, PARVA, PBX1, PCDH1, PCDH7, PCSK1N, PCSK5, PCSK7, PCYOX1, PCYT1A, PDCD10, PDCD2, PDSS1, PELI2, PFKFB4, PGAP2, PGD, PGRMC1, PHF12, PHF14, PHKB, PHLDB1, PICALM, PIK3C2B, PIK3R3, PINK1, PKIA, PKP2, PLAAT4, PLCD3, PLCE1, PLCL2, PLXNB2, PLXNB3, PMS2, PNPO, POGLUT3, POLA2, POLR2L, POMP, PPM1B, PPM1L, PPP1R12C, PPP2R1B, PRADC1, PRCP, PRDX5, PRELID1, PRICKLE4, PRKAA1, PRKAR1B, PRMT2IP, PRPF19, PRR15, PRXL2B, PSD4, PSMC2, PSMC3, PSMC5, PSMD1, PSMD12, PSMD14, PSMD2, PSME3, PSPH, PTGES, PTGR1, PTK6, PTPN13, PTPN6, PTPRK, PTTG1IP, RAB14, RAB38, RAD51C, RAET1G, RANBP2, RAPGEF1, RARG, RBCK1, RBM45, RBM6, RBPMS, RC3H1, RCL1, RDX, REEP1, RELCH, RFC2, RHOD, RHOV, RIDA, RIF1, RIOK3, RIPK4, RMI1, RNF144B, RNF149, RNF167, RNF20, RNF214, RNF34, RNPEP, RPE, RPUSD4, RREB1, RRN3, RTKN2, RXRA, S100A10, S100A14, S100A4, SACK1A, SAMD15, SAMD9, SAMD9L, SASH1, SBDS, SCNN1A, SCRN1, SCRN3, SDC1, SDHA, SDHAF3, SDSL, SECTM1, SELENBP1, SEPTIN11, SEPTIN7, SERBP1, SERPINB5, SESN3, SF3B1, SGPL1, SH2D3A, SH2D4A, SH3BGRL3, SH3BP4, SH3GL2, SH3KBP1, SHISA2, SHROOM3, SHTN1, SIK2, SIRAL1, SIRT7, SLC12A9, SLC16A2, SLC1A3, SLC20A1, SLC25A12, SLC25A45, SLC27A4, SLC29A3, SLC2A1, SLC2A11, SLC30A6, SLC35B3, SLC38A10, SLC39A1, SLC44A1, SLC45A4, SLC4A2, SLC52A3, SLC6A9, SLCO3A1, SLK, SMC3, SMG6, SMG7, SMPD1, SMPDL3A, SNX13, SNX19, SORCS2, SP3, SPATS2L, SPINT1, SPOCK1, SPPL2A, SPTBN1, SPTBN5, SRBD1, SRD5A1, SREBF1, SRPX, SRRT, SSBP3, ST3GAL4, STAG1, STARD7, STIM1, STRN, STXBP5, STYK1, SULF2, SUMF1, SUMF2, SUPT6H, SURF2, SYNE2, SYPL1, SYT17, SYTL4, TANC1, TANC2, TAPBPL, TBC1D13, TBCEL, TBL1X, TBL1XR1, TC2N, TCTA, TDRD7, TEX261, TEX9, TFR2, TGFBR3, THADA, THRB, TIAM1, TIMM8B, TINCR, TIRAP, TJP3, TKFC, TLE5, TLK1, TLN2, TLR3, TM7SF3, TM9SF3, TMEM109, TMEM116, TMEM123, TMEM126B, TMEM127, TMEM131, TMEM135, TMEM140, TMEM14C, TMEM245, TMEM59, TMX2, TNFRSF14, TNFRSF1A, TNFSF10, TNIK, TOMM40L, TOR4A, TP53I3, TPCN2, TPGS2, TPM3, TRAF4, TRAK1, TRAK2, TRIB2, TRIM14, TRIM22, TRIM26, TRIM29, TRIM62, TRIM66, TRIP6, TSC22D3, TSPAN10, TSPAN13, TSPAN14, TTC9, TTYH3, UACA, UBE4A, UBR3, UBXN4, UCN2, UCP3, UMPS, UNC5B, UNC93B1, UROS, USP12, USP6NL, VOPP1, VPS11, VPS37B, VPS50, VSIG10, VSIR, VTI1A, VWA8, WARS1, WBP1L, WDFY3, WFDC2, WIPI2, WNT10A, WWOX, XPO6, YAP1, ZC3H4, ZC3HAV1, ZDHHC13, ZDHHC14, ZDHHC21, ZDHHC5, ZFHX3, ZFR, ZHX1, ZNF107, ZNF189, ZNF408, ZNF425, ZNF467, ZNF480, ZNF488, ZNF503, ZNF518A, ZNF544, ZNF609, ZNF75A, ZNF780A, ZNF860, ZSCAN12, ZSCAN29, ZW10

Column: 41467_2019_14262_MOESM4_ESM.xls-Down-regulated_genes-Unnamed_9
Caption: while 306 transcripts were significantly downregulated in the same three cell types (FDR < 0.0**1**)  Supplementary Data 1
Genes (694): ABCD1, ABHD2, ABHD8, ABLIM1, ABR, ACSL3, ACTMAP, ACTR3, ADAM10, ADPRHL1, ADRM1, AGAP1, AGFG2, AGPAT2, AGPAT3, AIMP2, AKAP1, ALDH16A1, ALDH3B1, ALG1, ALYREF, AMH, ANKEF1, ANKMY2, ANKRD2, ANKRD54, ANO1, ANP32A, ANP32E, ANXA1, ANXA2, ANXA5, AP1S2, AP1S3, APAF1, APEX1, ARHGAP18, ARHGAP23, ARID1B, ARL6IP6, ARMC7, ARPC3, ARRDC3, ASB9, ASF1A, ATAD3A, ATF2, ATP11A, ATP1A3, ATP6V0D1, ATP6V0E1, ATP6V0E2, ATP8B2, ATPSCKMT, B3GLCT, B3GNT2, BAD, BAG1, BAIAP2, BCL11B, BCL2L11, BCL9, BCLAF1, BCOR, BCR, BIN1, BMP7, BPNT1, BRAT1, BRCA1, BRCA2, BRD3, BROX, BRSK2, C1orf226, C2CD3, C9orf43, CABLES1, CAMK2G, CAPN1, CASP6, CBX2, CCDC47, CCDC82, CCND3, CCNYL1, CCSER2, CD109, CD276, CD2AP, CDC27, CDC5L, CDCA7L, CDH1, CDIPT, CDK2AP1, CDK5, CDK8, CDR2L, CEL, CENPB, CENPP, CEP162, CFAP44, CFAP68, CFL1, CGN, CHAF1B, CHD9, CHEK1, CHLSN, CHMP6, CHRNA5, CHST14, CHST7, CHSY1, CILK1, CLINT1, CLOCK, CLSTN1, CLTA, CNP, COG4, COL12A1, COL27A1, COL4A4, COL9A3, COMMD1, COMMD9, COPS2, COPS8, CORO1A, CPEB4, CPVL, CRABP2, CREBBP, CRISPLD2, CRYBG3, CSK, CSTB, CTCF, CTDSPL, CTSB, CTSD, CTSH, CTSV, CUEDC1, CXXC5, CYB561, CYB561A3, CYSRT1, D2HGDH, DAB2IP, DAG1, DAGLA, DAP, DBI, DDX49, DDX6, DEK, DENR, DGCR2, DGCR6L, DHCR24, DHFR, DHX40, DHX9, DLG5, DNAAF11, DNAAF5, DNAJB6, DNAJC1, DNAJC15, DNAJC5, DNAJC9, DNER, DNMBP, DOK3, DOP1A, DPY19L1, DPYSL2, DTWD2, DUSP12, DYNC2I2, DYNLL2, E2F2, ECE1, ECHDC1, ECHS1, EEF1A2, EEIG1, EEPD1, EFCAB11, EFNB2, EHMT2, EIF2AK1, EIF2AK2, ELF1, ELF3, ELOA, ELP6, EMC10, EMP2, EPB41L4A, EPC2, EPHB3, EPHB6, EPN3, ERBB2, FAABTP, FADD, FAM13B, FAM161A, FAM222A, FARS2, FASN, FBXL19, FDX1, FNBP1L, FOCAD, FOXM1, FOXN3, FOXP4, FOXRED2, FRK, FRMD5, FYN, FZD1, G6PC3, GALNT10, GALNT7, GAMT, GET3, GFUS, GLCE, GLRX, GLS, GMPR2, GNA11, GNA13, GNE, GON7, GPER1, GPS1, GPX8, GRB10, GSN, GSTCD, GSTP1, GTF2A1, GTF2F1, GTF3A, GULP1, H2AX, HAUS3, HELZ, HEXIM2, HMGB1, HOXA2, HOXA7, HR, HRAS, HS6ST1, HYLS1, ICMT, IDE, IDH1, IFI27, IFI6, IFIT1, IFIT5, IFNAR1, IFT22, IFT46, IFT54, IFT88, IKBIP, IL22RA1, IMP3, INPP4B, INSIG2, IQCE, IREB2, ISG15, ITM2C, ITPK1, JOSD2, JPT1, JUP, KCTD3, KEAP1, KLF2, KLHDC3, KLK6, KRT18, KRT8, KTN1, L3MBTL3, LAD1, LAP3, LASP1, LCMT2, LCN2, LDAH, LEO1, LFNG, LGALS3BP, LGALS9, LHX2, LIMK2, LIMS1, LIN54, LIPA, LMBR1, LMNB2, LNPK, LPCAT2, LRP1, LRRC45, LRRCC1, LSM3, LY6G5C, MACO1, MAD1L1, MAGI1, MAGOHB, MAML2, MAP3K12, MAPRE2, MARCKS, MARVELD1, MAZ, MB21D2, MBNL3, MBOAT7, MEA1, MED20, MEGF8, MELK, MESD, METTL13, METTL9, MEX3D, MGAT5, MGAT5B, MGME1, MGST3, MISP, MOCS1, MORC2, MPDU1, MPP7, MRFAP1L1, MRM2, MRPL1, MRPL15, MRPL21, MRPL40, MRPL44, MRPL57, MRPL58, MSH3, MSLN, MSX2, MT1E, MTHFD1, MTNAP1, MUL1, MUTYH, MYBL1, MYCBP2, MYEOV, MYLIP, MYO1B, MYO5B, MYO5C, MYORG, NACC2, NARF, NAV1, NCK2, NCKIPSD, NCLN, NCOR2, NDUFV3, NEBL, NECAP2, NECTIN1, NECTIN3, NEDD1, NEO1, NETO2, NFIX, NHERF1, NPAT, NPTN, NPTXR, NR2F1, NR3C1, NRGN, NRM, NSD1, NSL1, NUAK1, OAS1, OAS3, ORC1, OSBPL11, P3H1, PAFAH1B2, PAGR1, PALM3, PANX1, PARVA, PBX1, PCBD2, PCDH1, PCLAF, PCYOX1, PCYT1A, PDGFC, PDLIM2, PDSS2, PELI2, PEPD, PERP, PFKFB4, PGD, PGRMC1, PHACTR2, PHAX, PHF12, PHKB, PHLDB1, PI4K2B, PIERCE1, PIGQ, PIK3C2B, PIK3R1, PLS3, PLSCR1, POFUT1, POGLUT3, POLA1, POLR2L, POLR3B, POMGNT2, POMK, PPP5C, PPT1, PRELID1, PRIM1, PRKAR1A, PRKAR1B, PRKAR2A, PRKCQ, PRMT2IP, PRPF18, PRPF19, PRR22, PRR5, PRXL2B, PSKH1, PSMA7, PSMC2, PSMC3, PSMD1, PSMD12, PSMD14, PTGES, PTTG1IP, PXDN, PYGB, QRICH2, RAB2A, RAB38, RAB5C, RAD51C, RAI1, RANBP2, RAPGEF1, RARS1, RBM15B, RBM45, RC3H1, RC3H2, RDX, REEP5, RFC2, RHOD, RHOV, RIDA, RIOK2, RMI1, RNF167, RNF20, RNF224, RNF25, RNF40, RNPEP, RPP25, RPP30, RPS19BP1, RPTOR, RTKN2, RXRA, S100A10, S100A14, S100A3, S100A4, SAE1, SAMD15, SAMD9, SAMHD1, SASH1, SCAMP2, SCAMP5, SCPEP1, SCRN3, SDC1, SEC63, SEPHS2, SEPTIN6, SEPTIN7, SFXN5, SGCB, SGPL1, SH2D4A, SH3BP4, SH3GL1, SH3KBP1, SH3TC1, SHCBP1, SHMT1, SHTN1, SIN3A, SIPA1L3, SKA2, SKA3, SLC1A3, SLC29A3, SLC2A1, SLC2A4RG, SLC30A1, SLC30A6, SLC35A2, SLC44A1, SLC44A2, SLC4A2, SLC52A3, SLC61A1, SLC66A2, SLC9A1, SLTM, SMARCAL1, SMC1A, SMG7, SMIM15, SMPD4, SOAT1, SORBS3, SP110, SP3, SPATS2L, SPDL1, SPHK2, SPIN1, SPINT1, SPOP, SRBD1, SRD5A3, SRPX, SSBP3, SSNA1, SSR2, STAG1, STIM1, STING1, STK36, STT3A, STXBP4, STXBP5, SUMF1, SUMO3, SUPT4H1, SUSD1, SYDE1, SYNJ2, TAF9B, TANC2, TBC1D22A, TBC1D9, TBCD, TBL1X, TBL1XR1, TCEA1, TCF7L1, TET3, TEX261, TEX264, TEX9, TFR2, TGFBR2, THADA, THAP10, THEM6, THRA, THUMPD1, TIMM13, TIMM17A, TIMP2, TIRAP, TK1, TLN2, TLR6, TMED3, TMED7, TMEM109, TMEM127, TMEM14A, TMEM184A, TMEM63C, TMOD2, TMOD3, TMPO, TMSB4X, TMT1A, TNFSF12, TNIK, TNS2, TOM1L2, TPGS2, TPM3, TPRG1L, TRIM16, TRIM6, TRIM62, TRIM66, TRIP11, TRIP6, TSC22D3, TSN, TSPAN14, TSPAN15, TTC5, TTYH3, TUBA1A, TUBA4A, TWF2, TWIST1, UBFD1, UBL7, UBR3, UCN2, UHRF1, UMPS, UNC13D, UPK3B, UROD, USH1G, USP6NL, VANGL2, VARS2, VEZF1, VOPP1, VPS18, VWA1, WARS1, WDFY1, WDFY3, WDR25, WIZ, WWOX, XRCC5, YTHDF1, ZBED1, ZBTB47, ZDHHC3, ZFHX3, ZHX1, ZMPSTE24, ZMYND8, ZNF107, ZNF358, ZNF362, ZNF488, ZNF544, ZNF609, ZNF622, ZNF629, ZNF780A, ZNF792, ZW10, ZWINT
